Paper: PMC10161646
Source: Rummagene, which extracts columns of genes from supplementary tables. Genes are given as human symbols even where the study used another organism, and not in the table's order.

Column: 12864_2023_9314_MOESM1_ESM.xlsx-Table_S2-Unnamed_10
Caption: Population derived from a F2 cross of Duroc x Pietrain pigs. We focused on **1**  Additional file 1
Genes (5): PRKAB2, MEMO1, UBE2D3, CALD1, MFN2

Column: 12864_2023_9314_MOESM1_ESM.xlsx-Table_S3-Unnamed_10
Caption: Population derived from a F2 cross of Duroc x Pietrain pigs. We focused on **1**  Additional file 1
Genes (40): MYH8, STAMBPL1, VDR, ECHDC1, AMN1, ACADS, C1QTNF7, TIPE1, MAOB, ZNF496, EID2, JSRP1, SUN2, ATP5PF, SUCLG2, ASL, WDSUB1, RNF14, ATF4, PLAAT1, VTI1A, NQO1, SLC35G1, MRLN, NDUFV2, EGLN3, GBA3, VOPP1, PPP1R27, P4HB, RASGEF1C, SPOCK3, HS3ST5, BCKDK, BTBD6, HPS3, FBXO30, HR, TMLHE, PTGR3
